Gene lists read by software from the paper's tables and supplementary files (Rummagene). Names were converted to human gene symbols, whatever the organism studied; row order is not kept.

Genes (40): CHST8, CHST9, CHSY1, CHSY3, CHTF18, CHTF8, CHTOP, CHUK, CHURC1, CHURC1-FNTB, CIAO1, CIAPIN1, CIB1, CIB2, CIB3, CIB4, CIC, CIDEA, CIDEB, CIDEC, CIITA, CILP, CILP2, CINP, CIRBP, CIRSR, CISD1, CISD2, CISD3, CISH, CIT, CITED1, CITED2, CITED4, CIZ1, CKAP2, CKAP2L, CKAP4, CKAP5, UTP4
Column: 41408_2023_863_MOESM2_ESM.pdf-88-CHST7
Caption: ~2-fold increase in global transcript abundance in diploid cells (Fig. 2a, b, Supplementary Figure **1**)  Supplementary Table 1

Genes (40): CKLF, CKLF-CMTM1, CKM, CKMT1A, CKMT1B, CKMT2, CKS1B, CKS2, CLASP1, CLASP2, CLASRP, CLC, CLCA1, CLCA2, CLCA4, CLCC1, CLCF1, CLCN1, CLCN2, CLCN3, CLCN4, CLCN5, CLCN6, CLCN7, CLCNKA, CLCNKB, CLDN1, CLDN10, CLDN11, CLDN12, CLDN14, CLDN15, CLDN16, CLDN17, CLDN18, CLDN19, CLDN2, CLDN20, CLDN22, CLDN23
Column: 41408_2023_863_MOESM2_ESM.pdf-89-CKB
Caption: ~2-fold increase in global transcript abundance in diploid cells (Fig. 2a, b, Supplementary Figure **1**)  Supplementary Table 1

Genes (37): CLDN4, CLDN5, CLDN6, CLDN7, CLDN8, CLDN9, CLDND1, CLDND2, CLEC10A, CLEC11A, CLEC12A, CLEC12B, CLEC14A, CLEC16A, CLEC17A, CLEC18A, CLEC18B, CLEC18C, CLEC19A, CLEC1A, CLEC1B, CLEC2A, CLEC2B, CLEC2D, CLEC2L, CLEC3A, CLEC3B, CLEC4A, CLEC4C, CLEC4D, CLEC4E, CLEC4F, CLEC4G, CLEC4M, CLEC5A, CLEC6A, CLEC7A
Column: 41408_2023_863_MOESM2_ESM.pdf-90-CLDN3
Caption: ~2-fold increase in global transcript abundance in diploid cells (Fig. 2a, b, Supplementary Figure **1**)  Supplementary Table 1

Genes (37): CLHC1, CLIC1, CLIC2, CLIC3, CLIC4, CLIC5, CLIC6, CLINT1, CLIP1, CLIP2, CLIP3, CLIP4, CLK1, CLK2, CLK3, CLK4, CLMN, CLMP, CLN3, CLN5, CLN6, CLN8, CLNK, CLNS1A, CLOCK, CLP1, CLPB, CLPP, CLPS, CLPSL1, CLPSL2, CLPTM1, CLPTM1L, CLPX, CLRN1, CLRN2, CLRN3
Column: 41408_2023_863_MOESM2_ESM.pdf-91-CLGN
Caption: ~2-fold increase in global transcript abundance in diploid cells (Fig. 2a, b, Supplementary Figure **1**)  Supplementary Table 1

Genes (36): CLSTN3, CLTA, CLTB, CLTC, CLTCL1, CLU, CLUH, CLUL1, CLVS1, CLVS2, CLYBL, CMA1, CMAS, CMBL, CMC1, CMC2, CMC4, CMIP, CMKLR1, CMPK1, CMPK2, CMSS1, CMTM1, CMTM2, CMTM3, CMTM4, CMTM5, CMTM6, CMTM7, CMTM8, CMYA5, CNBD1, CNBD2, CNBP, CNDP1, IFT38
Column: 41408_2023_863_MOESM2_ESM.pdf-92-CLSTN2
Caption: ~2-fold increase in global transcript abundance in diploid cells (Fig. 2a, b, Supplementary Figure **1**)  Supplementary Table 1

Genes (41): CCNP, CNGA2, CNGA3, CNGA4, CNGB1, CNGB3, CNIH1, CNIH2, CNIH3, CNIH4, CNKSR1, CNKSR2, CNKSR3, CNN1, CNN2, CNN3, CNNM1, CNNM2, CNNM3, CNNM4, CNOT1, CNOT10, CNOT11, CNOT2, CNOT3, CNOT4, CNOT6, CNOT6L, CNOT7, CNOT8, CNP, CNPPD1, CNPY1, CNPY2, CNPY3, CNPY4, CNR1, CNR2, CNRIP1, CNST, CNTD1
Column: 41408_2023_863_MOESM2_ESM.pdf-93-CNGA1
Caption: ~2-fold increase in global transcript abundance in diploid cells (Fig. 2a, b, Supplementary Figure **1**)  Supplementary Table 1

Genes (41): CNTFR, CNTLN, CNTN1, CNTN2, CNTN3, CNTN4, CNTN5, CNTN6, CNTNAP1, CNTNAP2, CNTNAP3, CNTNAP3B, CNTNAP4, CNTNAP5, CNTRL, CNTROB, COA1, COA3, COA4, COA5, COA6, COASY, COBL, COBLL1, COCH, COG1, COG2, COG3, COG4, COG5, COG6, COG7, COG8, COIL, COL10A1, COL11A1, COL11A2, COL12A1, COL13A1, COL14A1, COL15A1
Column: 41408_2023_863_MOESM2_ESM.pdf-94-CNTF
Caption: ~2-fold increase in global transcript abundance in diploid cells (Fig. 2a, b, Supplementary Figure **1**)  Supplementary Table 1

Genes (37): CERT1, COL17A1, COL18A1, COL19A1, COL1A1, COL1A2, COL20A1, COL21A1, COL22A1, COL23A1, COL24A1, COL25A1, COL26A1, COL27A1, COL28A1, COL2A1, COL3A1, COL4A1, COL4A2, COL4A3, COL4A4, COL4A5, COL4A6, COL5A1, COL5A2, COL5A3, COL6A1, COL6A2, COL6A3, COL6A5, COL6A6, COL7A1, COL8A1, COL8A2, COL9A1, COL9A2, COL9A3
Column: 41408_2023_863_MOESM2_ESM.pdf-95-COL16A1
Caption: ~2-fold increase in global transcript abundance in diploid cells (Fig. 2a, b, Supplementary Figure **1**)  Supplementary Table 1

Genes (42): COLEC11, COLEC12, COLQ, COMMD1, COMMD10, COMMD2, COMMD3, COMMD3-BMI1, COMMD4, COMMD5, COMMD6, COMMD7, COMMD8, COMMD9, COMP, COMT, COMTD1, COPA, COPB1, COPB2, COPE, COPG1, COPG2, COPRS, COPS2, COPS3, COPS4, COPS5, COPS6, COPS7A, COPS7B, COPS8, COPZ1, COPZ2, COQ10A, COQ10B, COQ2, COQ3, COQ4, COQ5, COQ6, COQ7
Column: 41408_2023_863_MOESM2_ESM.pdf-96-COLEC10
Caption: ~2-fold increase in global transcript abundance in diploid cells (Fig. 2a, b, Supplementary Figure **1**)  Supplementary Table 1

Genes (41): CORIN, CORO1A, CORO1B, CORO1C, CORO2A, CORO2B, CORO6, CORO7, CORO7-PAM16, CORT, COTL1, COX10, COX11, COX14, COX15, COX16, COX17, COX18, COX19, COX20, COX4I1, COX4I2, COX5A, COX5B, COX6A1, COX6A2, COX6B1, COX6B2, COX6C, COX7A1, COX7A2, COX7A2L, COX7B, COX7B2, COX7C, COX8A, COX8C, CP, CPA1, CPA2, CPA3
Column: 41408_2023_863_MOESM2_ESM.pdf-97-COQ9
Caption: ~2-fold increase in global transcript abundance in diploid cells (Fig. 2a, b, Supplementary Figure **1**)  Supplementary Table 1

Genes (39): CPA6, CPAMD8, CPB1, CPB2, CPD, CPE, CPEB1, CPEB2, CPEB3, CPEB4, CPED1, CPLX1, CPLX2, CPLX3, CPLX4, CPM, CPN1, CPN2, CPNE1, CPNE2, CPNE3, CPNE4, CPNE5, CPNE6, CPNE7, CPNE8, CPNE9, CPO, CPOX, CPPED1, CPQ, CPS1, CPSF1, CPSF2, CPSF3, CPSF4, CPSF4L, CPSF6, INTS11
Column: 41408_2023_863_MOESM2_ESM.pdf-98-CPA5
Caption: ~2-fold increase in global transcript abundance in diploid cells (Fig. 2a, b, Supplementary Figure **1**)  Supplementary Table 1

Genes (39): CPT1A, CPT1B, CPT1C, CPT2, CPVL, CPXCR1, CPXM1, CPXM2, CPZ, CR1, CR1L, CR2, CRABP1, CRABP2, CRADD, CRAMP1, CRAT, CRB1, CRB2, CRB3, CRBN, CRCP, CRCT1, CREB1, CREB3, CREB3L1, CREB3L2, CREB3L3, CREB3L4, CREB5, CREBBP, CREBL2, CREBRF, CREBZF, CREG1, CREG2, CRELD1, CRELD2, CREM
Column: 41408_2023_863_MOESM2_ESM.pdf-99-CPSF7
Caption: ~2-fold increase in global transcript abundance in diploid cells (Fig. 2a, b, Supplementary Figure **1**)  Supplementary Table 1

Genes (36): CRIM1, CRIP1, CRIP2, CRIP3, CRIPT, CRISP1, CRISP2, CRISP3, CRISPLD1, CRISPLD2, CRK, CRKL, CRLF1, CRLF2, CRLF3, CRLS1, CRMP1, CRNKL1, CRNN, CROCC, CROT, CRP, CRTAC1, CRTAM, CRTAP, CRTC1, CRTC2, CRTC3, CRX, CRY1, CRY2, CRYAA, CRYAB, CRYBA1, CRYBA2, CRYBA4
Column: 41408_2023_863_MOESM2_ESM.pdf-100-CRHR2
Caption: ~2-fold increase in global transcript abundance in diploid cells (Fig. 2a, b, Supplementary Figure **1**)  Supplementary Table 1

Genes (36): CRYBB3, CRYBG3, CRYGA, CRYGB, CRYGC, CRYGD, CRYGN, CRYGS, CRYL1, CRYM, CRYZ, CRYZL1, CS, CSAD, CSAG1, CSAG2, CSAG3, CSDC2, CSDE1, CSE1L, CSF1, CSF1R, CSF2, CSF2RA, CSF2RB, CSF3, CSF3R, CSGALNACT1, CSGALNACT2, CSH1, CSH2, CSHL1, CSK, CSMD1, CSMD2, YBX3
Column: 41408_2023_863_MOESM2_ESM.pdf-101-CRYBB2
Caption: ~2-fold increase in global transcript abundance in diploid cells (Fig. 2a, b, Supplementary Figure **1**)  Supplementary Table 1

Genes (34): CSN2, CSN3, CSNK1A1, CSNK1A1L, CSNK1D, CSNK1E, CSNK1G1, CSNK1G2, CSNK1G3, CSNK2A1, CSNK2A2, CSNK2A3, CSNK2B, CSPG4, CSPG5, CSPP1, CSRNP1, CSRNP2, CSRNP3, CSRP1, CSRP2, CSRP3, CST1, CST11, CST2, CST3, CST4, CST5, CST6, CST7, CST8, CST9, CST9L, CSTA
Column: 41408_2023_863_MOESM2_ESM.pdf-102-CSN1S1
Caption: ~2-fold increase in global transcript abundance in diploid cells (Fig. 2a, b, Supplementary Figure **1**)  Supplementary Table 1

Genes (33): CSTF2, CSTF2T, CSTF3, CSTL1, CT45A1, CT45A2, CT45A3, CT45A5, CT45A6, CT47A1, CT47A10, CT47A11, CT47A12, CT47A2, CT47A3, CT47A4, CT47A5, CT47A6, CT47A7, CT47A8, CT47A9, CT47B1, CTAG1A, CTAG1B, CTAG2, CTAGE1, CTAGE15, CTAGE4, CTAGE6, CTAGE9, CTBP1, MIA2, PASD1
Column: 41408_2023_863_MOESM2_ESM.pdf-103-CSTF1
Caption: ~2-fold increase in global transcript abundance in diploid cells (Fig. 2a, b, Supplementary Figure **1**)  Supplementary Table 1

Genes (42): CCN2, CTBS, CTC1, CTCF, CTCFL, CTDNEP1, CTDP1, CTDSP1, CTDSP2, CTDSPL, CTDSPL2, CTF1, CTH, CTHRC1, CTIF, CTLA4, CTNNA1, CTNNA2, CTNNA3, CTNNAL1, CTNNB1, CTNNBIP1, CTNNBL1, CTNND1, CTNND2, CTNS, CTPS1, CTPS2, CTR9, CTRB1, CTRB2, CTRC, CTRL, CTSA, CTSB, CTSC, CTSD, CTSE, CTSF, CTSG, CTSH, CTSK
Column: 41408_2023_863_MOESM2_ESM.pdf-104-CTBP2
Caption: ~2-fold increase in global transcript abundance in diploid cells (Fig. 2a, b, Supplementary Figure **1**)  Supplementary Table 1

Genes (38): CTSO, CTSS, CTSV, CTSW, CTSZ, CTTN, CTTNBP2, CTTNBP2NL, CTU1, CTU2, CTXN1, CTXN2, CTXN3, CUBN, CUEDC1, CUEDC2, CUL1, CUL2, CUL3, CUL4A, CUL4B, CUL5, CUL7, CUL9, CUTA, CUTC, CUX1, CUX2, CUZD1, CWC15, CWC22, CWC25, CWC27, CWF19L1, CWF19L2, CWH43, CX3CL1, CX3CR1
Column: 41408_2023_863_MOESM2_ESM.pdf-105-CTSL1P8
Caption: ~2-fold increase in global transcript abundance in diploid cells (Fig. 2a, b, Supplementary Figure **1**)  Supplementary Table 1

Genes (35): ACKR3, BCLAF3, CFAP47, CT55, CXCL1, CXCL10, CXCL11, CXCL12, CXCL13, CXCL14, CXCL16, CXCL17, CXCL2, CXCL3, CXCL5, CXCL6, CXCL9, CXCR1, CXCR2, CXCR3, CXCR4, CXCR5, CXCR6, CXXC1, CXXC4, CXXC5, CXorf38, CXorf49, CXorf49B, CXorf51A, DIPK2B, EOLA1, EOLA2, H2AP, TASL
Column: 41408_2023_863_MOESM2_ESM.pdf-106-CXADRP2
Caption: ~2-fold increase in global transcript abundance in diploid cells (Fig. 2a, b, Supplementary Figure **1**)  Supplementary Table 1

Genes (37): CT83, CXorf58, CXorf65, CXorf66, CYB561, CYB561A3, CYB561D1, CYB561D2, CYB5A, CYB5B, CYB5D1, CYB5D2, CYB5R1, CYB5R2, CYB5R3, CYB5R4, CYB5R5, CYBA, CYBB, CYBRD1, CYC1, CYCS, CYFIP1, CYFIP2, CYGB, CYLC1, CYLC2, CYLD, CYP11A1, CYP11B1, CYP11B2, CYP17A1, CYP19A1, PRR32, RADX, STEEP1, ZFTRAF1
Column: 41408_2023_863_MOESM2_ESM.pdf-107-CXorf51B
Caption: ~2-fold increase in global transcript abundance in diploid cells (Fig. 2a, b, Supplementary Figure **1**)  Supplementary Table 1

Genes (39): CYP20A1, CYP21A2, CYP24A1, CYP26A1, CYP26B1, CYP26C1, CYP27A1, CYP27B1, CYP27C1, CYP2A13, CYP2A6, CYP2A7, CYP2B6, CYP2C18, CYP2C19, CYP2C8, CYP2C9, CYP2D6, CYP2D7, CYP2E1, CYP2F1, CYP2J2, CYP2R1, CYP2S1, CYP2U1, CYP2W1, CYP39A1, CYP3A4, CYP3A43, CYP3A5, CYP3A7, CYP3A7-CYP3A51P, CYP46A1, CYP4A11, CYP4A22, CYP4B1, CYP4F11, CYP4F12, CYP4F2
Column: 41408_2023_863_MOESM2_ESM.pdf-108-CYP1B1-AS1
Caption: ~2-fold increase in global transcript abundance in diploid cells (Fig. 2a, b, Supplementary Figure **1**)  Supplementary Table 1

Genes (36): CCN1, CYP4F3, CYP4F8, CYP4V2, CYP4X1, CYP4Z1, CYP51A1, CYP7A1, CYP7B1, CYP8B1, CYS1, CYSLTR1, CYSLTR2, CYSTM1, CYTH1, CYTH2, CYTH3, CYTH4, CYTIP, CYTL1, CYYR1, D2HGDH, DAAM1, DAAM2, DAB1, DAB2, DAB2IP, DACH1, DACH2, DACT1, DACT2, DACT3, DAD1, DAG1, DAGLA, DAGLB
Column: 41408_2023_863_MOESM2_ESM.pdf-109-CYP4F22
Caption: ~2-fold increase in global transcript abundance in diploid cells (Fig. 2a, b, Supplementary Figure **1**)  Supplementary Table 1

Genes (36): ACKR1, DALRD3, DAND5, DAO, DAOA, DAP, DAP3, DAPK1, DAPK2, DAPK3, DAPL1, DAPP1, DARS1, DARS2, DAW1, DAXX, DAZ1, DAZ2, DAZ3, DAZ4, DAZAP1, DAZAP2, DAZL, DBF4, DBF4B, DBH, DBI, DBN1, DBNDD1, DBNDD2, DBNL, DBP, DBR1, DBT, DBX1, DBX2
Column: 41408_2023_863_MOESM2_ESM.pdf-110-DAK
Caption: ~2-fold increase in global transcript abundance in diploid cells (Fig. 2a, b, Supplementary Figure **1**)  Supplementary Table 1

Genes (38): DCAF12L2, DCAF13, DCAF15, DCAF16, DCAF17, DCAF4, DCAF4L1, DCAF4L2, DCAF5, DCAF6, DCAF7, DCAF8, DCAF8L1, DCAF8L2, DCAKD, DCBLD1, DCBLD2, DCC, DCD, DCDC1, DCDC2, DCDC2B, DCHS1, DCHS2, DCK, DCLK1, DCLK2, DCLK3, DCLRE1A, DCLRE1B, DCLRE1C, DCN, DCP1A, DCP1B, DCP2, DCPS, DCST1, DCST2
Column: 41408_2023_863_MOESM2_ESM.pdf-111-DCAF12L1
Caption: ~2-fold increase in global transcript abundance in diploid cells (Fig. 2a, b, Supplementary Figure **1**)  Supplementary Table 1

Genes (40): DCT, DCTD, DCTN1, DCTN2, DCTN3, DCTN4, DCTN5, DCTN6, DCTPP1, DCUN1D1, DCUN1D2, DCUN1D3, DCUN1D4, DCUN1D5, DCX, DCXR, DDA1, DDAH1, DDAH2, DDB1, DDB2, DDC, DDHD1, DDHD2, DDI1, DDI2, DDIT3, DDIT4, DDIT4L, DDN, DDO, DDOST, DDR1, DDR2, DDRGK1, DDT, DDTL, DDX1, DDX10, DDX11
Column: 41408_2023_863_MOESM2_ESM.pdf-112-DCSTAMP
Caption: ~2-fold increase in global transcript abundance in diploid cells (Fig. 2a, b, Supplementary Figure **1**)  Supplementary Table 1

Genes (37): DDX17, DDX18, DDX19A, DDX19B, DDX20, DDX21, DDX23, DDX24, DDX25, DDX27, DDX28, DDX31, DDX39A, DDX39B, DDX3X, DDX3Y, DDX4, DDX41, DDX42, DDX43, DDX46, DDX47, DDX49, DDX5, DDX50, DDX51, DDX52, DDX53, DDX54, DDX55, DDX56, DDX59, DDX6, DDX60, DDX60L, INTS6L, RIGI
Column: 41408_2023_863_MOESM2_ESM.pdf-113-DDX11L1
Caption: ~2-fold increase in global transcript abundance in diploid cells (Fig. 2a, b, Supplementary Figure **1**)  Supplementary Table 1

Genes (35): DECR1, DECR2, DEDD, DEDD2, DEF6, DEF8, DEFA1, DEFA1B, DEFA3, DEFA4, DEFA5, DEFA6, DEFB1, DEFB103A, DEFB103B, DEFB104A, DEFB104B, DEFB105A, DEFB105B, DEFB106A, DEFB106B, DEFB107A, DEFB107B, DEFB108B, DEFB109B, DEFB110, DEFB112, DEFB113, DEFB114, DEFB115, DEFB116, DEFB118, DEFB119, DEFB121, DEFB123
Column: 41408_2023_863_MOESM2_ESM.pdf-114-1-Dec
Caption: ~2-fold increase in global transcript abundance in diploid cells (Fig. 2a, b, Supplementary Figure **1**)  Supplementary Table 1

Genes (38): DEFB125, DEFB126, DEFB127, DEFB128, DEFB129, DEFB130A, DEFB131A, DEFB132, DEFB134, DEFB135, DEFB136, DEFB4A, DEFB4B, DEGS1, DEGS2, DEK, DENND1A, DENND1B, DENND1C, DENND2A, DENND2C, DENND2D, DENND3, DENND4A, DENND4B, DENND4C, DENND5A, DENND5B, DENND6A, DENND6B, DENR, DEPDC1, DEPDC1B, DEPDC4, DEPDC5, DEPDC7, DEPTOR, DERA
Column: 41408_2023_863_MOESM2_ESM.pdf-115-DEFB124
Caption: ~2-fold increase in global transcript abundance in diploid cells (Fig. 2a, b, Supplementary Figure **1**)  Supplementary Table 1

Genes (38): DERL2, DERL3, DES, DESI1, DESI2, DET1, DEXI, DFFA, DFFB, DGAT1, DGAT2, DGAT2L6, DGCR2, DGCR6, DGCR6L, DGCR8, DGKA, DGKB, DGKD, DGKE, DGKG, DGKH, DGKI, DGKK, DGKQ, DGKZ, DGUOK, DHCR24, DHCR7, DHDDS, DHDH, DHFR, DHFR2, DHH, ESS2, GSDME, PJVK, WHRN
Column: 41408_2023_863_MOESM2_ESM.pdf-116-DERL1
Caption: ~2-fold increase in global transcript abundance in diploid cells (Fig. 2a, b, Supplementary Figure **1**)  Supplementary Table 1

Genes (35): DHPS, DHRS1, DHRS11, DHRS12, DHRS13, DHRS2, DHRS3, DHRS4, DHRS4L2, DHRS7, DHRS7B, DHRS7C, DHRS9, DHRSX, DHTKD1, DHX15, DHX16, DHX29, DHX30, DHX32, DHX33, DHX34, DHX35, DHX36, DHX37, DHX38, DHX40, DHX57, DHX58, DHX8, DHX9, DIABLO, DIAPH1, DIAPH2, DIAPH3
Column: 41408_2023_863_MOESM2_ESM.pdf-117-DHODH
Caption: ~2-fold increase in global transcript abundance in diploid cells (Fig. 2a, b, Supplementary Figure **1**)  Supplementary Table 1

Genes (31): DKK4, DKKL1, DLAT, DLC1, DLD, DLEC1, DLEU7, DLG1, DLG2, DLG3, DLG4, DLG5, DLGAP1, DLGAP2, DLGAP3, DLGAP4, DLGAP5, DLK1, DLK2, DLL1, DLL3, DLL4, DLST, DLX1, DLX2, DLX3, DLX4, DLX5, DLX6, DMAP1, DMBT1
Column: 41408_2023_863_MOESM2_ESM.pdf-119-DKK3
Caption: ~2-fold increase in global transcript abundance in diploid cells (Fig. 2a, b, Supplementary Figure **1**)  Supplementary Table 1

Genes (39): DMKN, DMP1, DMPK, DMRT1, DMRT2, DMRT3, DMRTA1, DMRTA2, DMRTB1, DMRTC1, DMRTC1B, DMRTC2, DMTF1, DMWD, DMXL1, DMXL2, DNA2, DNAAF1, DNAAF2, DNAAF3, DNAH1, DNAH10, DNAH11, DNAH12, DNAH14, DNAH17, DNAH2, DNAH3, DNAH5, DNAH6, DNAH7, DNAH8, DNAH9, DNAI1, DNAI2, DNAJA1, DNAJA2, DNAJA3, DNAJA4
Column: 41408_2023_863_MOESM2_ESM.pdf-120-DMGDH
Caption: ~2-fold increase in global transcript abundance in diploid cells (Fig. 2a, b, Supplementary Figure **1**)  Supplementary Table 1

Genes (39): DNAJB11, DNAJB12, DNAJB13, DNAJB14, DNAJB2, DNAJB4, DNAJB5, DNAJB6, DNAJB7, DNAJB8, DNAJB9, DNAJC1, DNAJC10, DNAJC11, DNAJC12, DNAJC13, DNAJC14, DNAJC15, DNAJC16, DNAJC17, DNAJC18, DNAJC19, DNAJC2, DNAJC21, DNAJC22, DNAJC24, DNAJC25, DNAJC25-GNG10, DNAJC27, DNAJC28, DNAJC3, DNAJC30, DNAJC4, DNAJC5, DNAJC5B, DNAJC5G, DNAJC6, DNAJC7, DNAJC8
Column: 41408_2023_863_MOESM2_ESM.pdf-121-DNAJB1
Caption: ~2-fold increase in global transcript abundance in diploid cells (Fig. 2a, b, Supplementary Figure **1**)  Supplementary Table 1

Genes (35): DNAL1, DNAL4, DNALI1, DNASE1, DNASE1L1, DNASE1L2, DNASE1L3, DNASE2, DNASE2B, DND1, DNER, DNHD1, DNLZ, DNM1, DNM1L, DNM2, DNM3, DNMBP, DNMT1, DNMT3A, DNMT3B, DNMT3L, DNPEP, DNPH1, DNTT, DNTTIP1, DNTTIP2, DOC2A, DOC2B, DOCK1, DOCK10, DOCK11, DOCK2, DOCK3, DOCK4
Column: 41408_2023_863_MOESM2_ESM.pdf-122-DNAJC9
Caption: ~2-fold increase in global transcript abundance in diploid cells (Fig. 2a, b, Supplementary Figure **1**)  Supplementary Table 1

Genes (41): DOCK6, DOCK7, DOCK8, DOCK9, DOHH, DOK1, DOK2, DOK3, DOK4, DOK5, DOK6, DOK7, DOLK, DOLPP1, DONSON, DOP1A, DOP1B, DOT1L, DPAGT1, DPCD, DPEP1, DPEP2, DPEP3, DPF1, DPF2, DPF3, DPH1, DPH2, DPH3, DPH5, DPM1, DPM2, DPM3, DPP10, DPP3, DPP4, DPP6, DPP7, DPP8, DXO, MUCL3
Column: 41408_2023_863_MOESM2_ESM.pdf-123-DOCK5
Caption: ~2-fold increase in global transcript abundance in diploid cells (Fig. 2a, b, Supplementary Figure **1**)  Supplementary Table 1

Genes (33): DPPA3, DPPA4, DPPA5, DPRX, DPT, DPY19L1, DPY19L2, DPY19L3, DPY19L4, DPY30, DPYD, DPYS, DPYSL2, DPYSL3, DPYSL4, DPYSL5, DQX1, DR1, DRAM1, DRAM2, DRAP1, DRAXIN, DRD1, DRD2, DRD3, DRD4, DRD5, DRG1, DRG2, DRGX, DROSHA, DRP2, DSC1
Column: 41408_2023_863_MOESM2_ESM.pdf-124-DPPA2
Caption: ~2-fold increase in global transcript abundance in diploid cells (Fig. 2a, b, Supplementary Figure **1**)  Supplementary Table 1

Genes (31): DUOXA1, DUOXA2, DUS1L, DUS2, DUS3L, DUS4L, DUSP1, DUSP10, DUSP11, DUSP12, DUSP14, DUSP15, DUSP16, DUSP18, DUSP19, DUSP2, DUSP21, DUSP22, DUSP23, DUSP26, DUSP28, DUSP29, DUSP3, DUSP4, DUSP5, DUSP6, DUSP7, DUSP8, DUSP9, DUT, DUX4
Column: 41408_2023_863_MOESM2_ESM.pdf-126-DUOX2
Caption: ~2-fold increase in global transcript abundance in diploid cells (Fig. 2a, b, Supplementary Figure **1**)  Supplementary Table 1

Genes (41): DNAAF4, DVL2, DVL3, DYDC1, DYDC2, DYM, DYNAP, DYNC1H1, DYNC1I1, DYNC1I2, DYNC1LI1, DYNC1LI2, DYNC2H1, DYNC2LI1, DYNLL1, DYNLL2, DYNLRB1, DYNLRB2, DYNLT1, DYNLT3, DYRK1A, DYRK1B, DYRK2, DYRK3, DYRK4, DYSF, DYTN, DZANK1, DZIP1, DZIP1L, DZIP3, E2F1, E2F2, E2F3, E2F4, E2F5, E2F6, E2F7, E2F8, E4F1, EAF1
Column: 41408_2023_863_MOESM2_ESM.pdf-127-DVL1
Caption: ~2-fold increase in global transcript abundance in diploid cells (Fig. 2a, b, Supplementary Figure **1**)  Supplementary Table 1

Genes (38): EAPP, EARS2, EBAG9, EBF1, EBF2, EBF3, EBF4, EBI3, EBLN1, EBLN2, EBNA1BP2, EBP, EBPL, ECD, ECE1, ECE2, ECEL1, ECH1, ECHDC1, ECHDC2, ECHDC3, ECHS1, ECI1, ECI2, ECM1, ECM2, ECSCR, ECSIT, ECT2, ECT2L, EDA, EDA2R, EDAR, EDARADD, EDC3, EDC4, EDDM3A, EDDM3B
Column: 41408_2023_863_MOESM2_ESM.pdf-128-EAF2
Caption: ~2-fold increase in global transcript abundance in diploid cells (Fig. 2a, b, Supplementary Figure **1**)  Supplementary Table 1

Genes (36): CLXN, CRACR2A, CRACR2B, DRC8, EDN1, EDN2, EDN3, EDNRA, EDNRB, EEA1, EED, EEF1A1, EEF1A2, EEF1B2, EEF1D, EEF1E1, EEF1G, EEF2, EEF2K, EEFSEC, EEPD1, EFCAB10, EFCAB11, EFCAB12, EFCAB13, EFCAB14, EFCAB3, EFCAB5, EFCAB6, EFCAB7, EFCAB9, EFCC1, EFEMP1, EFEMP2, MICU2, MICU3
Column: 41408_2023_863_MOESM2_ESM.pdf-129-EDIL3
Caption: ~2-fold increase in global transcript abundance in diploid cells (Fig. 2a, b, Supplementary Figure **1**)  Supplementary Table 1

Genes (36): EFHC1, EFHC2, EFHD1, EFHD2, EFNA1, EFNA2, EFNA3, EFNA4, EFNA5, EFNB1, EFNB2, EFNB3, EFR3A, EFR3B, EFS, EFTUD2, EGF, EGFL6, EGFL7, EGFL8, EGFLAM, EGFR, EGLN1, EGLN2, EGLN3, EGR1, EGR2, EGR3, EGR4, EHBP1, EHBP1L1, EHD1, EHD2, EHD3, EHD4, EHF
Column: 41408_2023_863_MOESM2_ESM.pdf-130-EFHB
Caption: ~2-fold increase in global transcript abundance in diploid cells (Fig. 2a, b, Supplementary Figure **1**)  Supplementary Table 1

Genes (36): EHMT1, EHMT2, EI24, EID1, EID2, EID2B, EID3, EIF1, EIF1AD, EIF1AX, EIF1AY, EIF1B, EIF2A, EIF2AK1, EIF2AK2, EIF2AK3, EIF2AK4, EIF2B1, EIF2B2, EIF2B3, EIF2B4, EIF2B5, EIF2D, EIF2S1, EIF2S2, EIF2S3, EIF3A, EIF3B, EIF3C, EIF3CL, EIF3D, EIF3E, EIF3F, EIF3G, EIF3H, EIF3I
Column: 41408_2023_863_MOESM2_ESM.pdf-131-EHHADH
Caption: ~2-fold increase in global transcript abundance in diploid cells (Fig. 2a, b, Supplementary Figure **1**)  Supplementary Table 1

Genes (41): EIF4A1, EIF4A2, EIF4A3, EIF4B, EIF4E, EIF4E1B, EIF4E2, EIF4E3, EIF4EBP1, EIF4EBP2, EIF4EBP3, EIF4ENIF1, EIF4G1, EIF4G2, EIF4G3, EIF4H, EIF5, EIF5A, EIF5A2, EIF5AL1, EIF5B, EIF6, ELAC1, ELAC2, ELANE, ELAVL1, ELAVL2, ELAVL3, ELAVL4, ELF1, ELF2, ELF3, ELF4, ELF5, ELFN1, ELFN2, ELK1, ELK3, ELK4, ELL, ELL2
Column: 41408_2023_863_MOESM2_ESM.pdf-132-EIF3M
Caption: ~2-fold increase in global transcript abundance in diploid cells (Fig. 2a, b, Supplementary Figure **1**)  Supplementary Table 1

Genes (39): ADGRL4, ELMO1, ELMO2, ELMO3, ELMOD1, ELMOD2, ELMOD3, ELN, ELOF1, ELOVL1, ELOVL2, ELOVL3, ELOVL4, ELOVL5, ELOVL6, ELOVL7, ELP2, ELP3, ELP4, ELP5, ELP6, ELSPBP1, EMB, EMC1, EMC10, EMC2, EMC3, EMC4, EMC6, EMC7, EMC8, EMC9, EMCN, EMD, EME1, EME2, EMG1, EMID1, MIDEAS
Column: 41408_2023_863_MOESM2_ESM.pdf-133-ELL3
Caption: ~2-fold increase in global transcript abundance in diploid cells (Fig. 2a, b, Supplementary Figure **1**)  Supplementary Table 1

Genes (38): ADGRE1, ADGRE2, ADGRE3, EMILIN3, EML1, EML2, EML3, EML4, EML5, EML6, EMP1, EMP2, EMP3, EMX1, EMX2, EN1, EN2, ENAH, ENAM, ENC1, ENDOD1, ENDOG, ENDOU, ENDOV, ENG, ENGASE, ENHO, ENKD1, ENKUR, ENO1, ENO2, ENO3, ENO4, ENOPH1, ENOSF1, ENOX1, ENOX2, ENPEP
Column: 41408_2023_863_MOESM2_ESM.pdf-134-EMILIN2
Caption: ~2-fold increase in global transcript abundance in diploid cells (Fig. 2a, b, Supplementary Figure **1**)  Supplementary Table 1

Genes (39): DMTN, ENPP2, ENPP3, ENPP4, ENPP5, ENPP6, ENPP7, ENSA, ENTHD1, ENTPD1, ENTPD2, ENTPD3, ENTPD4, ENTPD5, ENTPD6, ENTPD7, ENTPD8, ENY2, EOGT, EOMES, EP300, EP400, EPAS1, EPB41, EPB41L1, EPB41L2, EPB41L3, EPB41L4A, EPB41L4B, EPB41L5, EPB42, EPC1, EPC2, EPCAM, EPDR1, EPG5, EPGN, EPHA1, TEPSIN
Column: 41408_2023_863_MOESM2_ESM.pdf-135-ENPP1
Caption: ~2-fold increase in global transcript abundance in diploid cells (Fig. 2a, b, Supplementary Figure **1**)  Supplementary Table 1

Genes (39): EPHA10, EPHA2, EPHA3, EPHA4, EPHA5, EPHA6, EPHA7, EPHA8, EPHB1, EPHB2, EPHB3, EPHB4, EPHB6, EPHX1, EPHX2, EPHX3, EPHX4, EPM2A, EPM2AIP1, EPN1, EPN2, EPN3, EPO, EPOR, EPPIN, EPPIN-WFDC6, EPPK1, EPRS1, EPS15, EPS15L1, EPS8, EPS8L1, EPS8L2, EPS8L3, EPSTI1, EPX, EPYC, EQTN, SELENOI
Column: 41408_2023_863_MOESM2_ESM.pdf-136-EPHA1-AS1
Caption: ~2-fold increase in global transcript abundance in diploid cells (Fig. 2a, b, Supplementary Figure **1**)  Supplementary Table 1

Genes (39): DLGAP2, ERBB2, ERBB3, ERBB4, ERBIN, ERC1, ERC2, ERCC1, ERCC2, ERCC3, ERCC4, ERCC5, ERCC6, ERCC6L, ERCC6L2, ERCC8, EREG, ERF, ERG, ERGIC1, ERGIC2, ERGIC3, ERH, ERI1, ERI2, ERI3, ERICH1, ERLEC1, ERLIN1, ERLIN2, ERMAP, ERMN, ERMP1, ERN1, ERN2, ERO1A, ERO1B, ERP27, ERP29
Column: 41408_2023_863_MOESM2_ESM.pdf-137-ERAS
Caption: ~2-fold increase in global transcript abundance in diploid cells (Fig. 2a, b, Supplementary Figure **1**)  Supplementary Table 1

Genes (39): ERRFI1, ERV3-1, ERVFRD-1, ERVMER34-1, ERVV-1, ERVV-2, ESAM, ESCO1, ESCO2, ESD, ESF1, ESM1, ESPL1, ESPN, ESPNL, ESR1, ESR2, ESRP1, ESRP2, ESRRA, ESRRB, ESRRG, ESX1, ESYT1, ESYT2, ESYT3, ETAA1, ETF1, ETFA, ETFB, ETFDH, ETHE1, ETNK1, ETNK2, ETS1, ETS2, ETV1, ETV2, ETV3
Column: 41408_2023_863_MOESM2_ESM.pdf-138-ERP44
Caption: ~2-fold increase in global transcript abundance in diploid cells (Fig. 2a, b, Supplementary Figure **1**)  Supplementary Table 1

Genes (42): ETV4, ETV5, ETV6, ETV7, EVA1A, EVA1B, EVA1C, EVC, EVC2, EVI2A, EVI2B, EVI5, EVI5L, EVL, EVPL, EVPLL, EVX1, EVX2, EWSR1, EXD1, EXD2, EXD3, EXO1, EXO5, EXOC1, EXOC2, EXOC3, EXOC3L1, EXOC3L2, EXOC3L4, EXOC4, EXOC5, EXOC6, EXOC6B, EXOC7, EXOC8, EXOG, EXOSC1, EXOSC10, EXOSC2, EXOSC3, EXOSC4
Column: 41408_2023_863_MOESM2_ESM.pdf-139-ETV3L
Caption: ~2-fold increase in global transcript abundance in diploid cells (Fig. 2a, b, Supplementary Figure **1**)  Supplementary Table 1

Genes (42): EXOSC6, EXOSC7, EXOSC8, EXOSC9, EXPH5, EXT1, EXT2, EXTL1, EXTL2, EXTL3, EYA1, EYA2, EYA3, EYA4, EYS, EZH1, EZH2, EZR, F10, F11, F11R, F12, F13A1, F13B, F2, F2R, F2RL1, F2RL2, F2RL3, F3, F5, F7, F8, F8A1, F8A2, F8A3, F9, FA2H, FAAH, FAAH2, FABP1, FABP12
Column: 41408_2023_863_MOESM2_ESM.pdf-140-EXOSC5
Caption: ~2-fold increase in global transcript abundance in diploid cells (Fig. 2a, b, Supplementary Figure **1**)  Supplementary Table 1

Genes (38): ABHD17A, ABHD17B, ABHD17C, EEIG1, EEIG2, FABP3, FABP4, FABP5, FABP6, FABP7, FABP9, FADD, FADS1, FADS2, FADS3, FADS6, FAF1, FAF2, FAH, FAHD1, FAHD2A, FAHD2B, FAIM, FAIM2, FAM107A, FAM107B, FAM110A, FAM110B, FCMR, OTULIN, OTULINL, PHETA1, PHETA2, RAMAC, RFLNA, RFLNB, VCF1, VCF2
Column: 41408_2023_863_MOESM2_ESM.pdf-141-FABP2
Caption: ~2-fold increase in global transcript abundance in diploid cells (Fig. 2a, b, Supplementary Figure **1**)  Supplementary Table 1

Genes (40): C1QTNF12, FAM110D, FAM111A, FAM111B, FAM114A1, FAM114A2, FAM117A, FAM117B, FAM120A, FAM120AOS, FAM120B, FAM120C, FAM124A, FAM124B, FAM131A, FAM131B, FAM131C, FAM133A, FAM133B, FAM135A, FAM135B, HYCC1, HYCC2, NIBAN1, NIBAN2, NIBAN3, PABIR1, PABIR2, PABIR3, RETREG1, RETREG2, RETREG3, RTL8A, RTL8B, RTL8C, SIRAL1, SIRAL2, TCAF1, TCAF2, TIMCC
Column: 41408_2023_863_MOESM2_ESM.pdf-142-FAM110C
Caption: ~2-fold increase in global transcript abundance in diploid cells (Fig. 2a, b, Supplementary Figure **1**)  Supplementary Table 1

Genes (32): ALKAL1, ALKAL2, CIMIP2A, CIMIP2B, FAM13A, FAM13B, FAM13C, FAM149A, FAM149B1, FAM151A, FAM151B, FAM153A, FAM156A, FAM156B, FAM161A, FAM161B, FAM162A, FAM162B, FAM163A, FAM163B, FAM167A, FAM167B, FHIP1A, FHIP1B, FHIP2A, FHIP2B, NALF1, NALF2, SAXO1, SAXO2, SHISAL2A, SHISAL2B
Column: 41408_2023_863_MOESM2_ESM.pdf-143-FAM138A
Caption: ~2-fold increase in global transcript abundance in diploid cells (Fig. 2a, b, Supplementary Figure **1**)  Supplementary Table 1

Genes (35): ABRAXAS1, ABRAXAS2, ANTKMT, ARB2A, ATPSCKMT, CFAP144, ENTREP1, ENTREP2, FAM168B, FAM169A, FAM170A, FAM170B, FAM171A1, FAM171A2, FAM171B, FAM174A, FAM174B, FAM177A1, FAM177B, FAM178B, FAM180A, FAM180B, FAM181A, FAM181B, FAM184A, FAM184B, FAM185A, FAM186A, FAM186B, FAM187B, MINDY3, MINDY4, SLF2, TOGARAM1, TOGARAM2
Column: 41408_2023_863_MOESM2_ESM.pdf-144-FAM168A
Caption: ~2-fold increase in global transcript abundance in diploid cells (Fig. 2a, b, Supplementary Figure **1**)  Supplementary Table 1

Genes (38): ABITRAM, ERICH6, ERICH6B, FAM193A, FAM193B, FAM199X, FAM204A, FAM209A, FAM209B, FAM20A, FAM20B, FAM20C, GASK1A, GASK1B, HGH1, INKA1, INKA2, INSYN2A, INSYN2B, LRRC75A, LRRC75B, MCRIP1, MCRIP2, MIMS1, MIMS2, PRXL2A, PSME3IP1, SLX9, SPATA31F1, TAFA1, TAFA2, TAFA3, TAFA4, TAFA5, TASOR, TASOR2, ZBED11, ZBED8L
Column: 41408_2023_863_MOESM2_ESM.pdf-145-FAM189B
Caption: ~2-fold increase in global transcript abundance in diploid cells (Fig. 2a, b, Supplementary Figure **1**)  Supplementary Table 1

Genes (29): ATOSA, ATOSB, FAM216A, FAM216B, FAM217A, FAM217B, FAM219A, FAM219B, FAM220A, FAM221A, FAM221B, FAM222A, FAM222B, FAM227A, FAM227B, FAM228A, FAM228B, FAM229A, FAM229B, FAM24A, FAM24B, FAM25A, FAM25G, NUTM2A, NUTM2D, NUTM2F, NUTM2G, WASHC2A, WASHC2C
Column: 41408_2023_863_MOESM2_ESM.pdf-146-FAM213B
Caption: ~2-fold increase in global transcript abundance in diploid cells (Fig. 2a, b, Supplementary Figure **1**)  Supplementary Table 1

Genes (32): CALHM4, CALHM5, CALHM6, CCNQ, CYRIA, CYRIB, DENND10, FAM25G, FAM32A, FAM3A, FAM3B, FAM3C, FAM3D, FAM43A, FAM43B, FAM47A, FAM47B, FAM47C, FAM47E, FAM47E-STBD1, FAM50A, FAM50B, FAM53A, FAM53B, FAM53C, SHLD2, TENT5A, TENT5B, TENT5C, TENT5D, TLCD3A, TLCD3B
Column: 41408_2023_863_MOESM2_ESM.pdf-147-FAM25C
Caption: ~2-fold increase in global transcript abundance in diploid cells (Fig. 2a, b, Supplementary Figure **1**)  Supplementary Table 1

Genes (20): DIPK1A, DIPK1B, DIPK1C, FAM76A, FAM76B, FAM78A, GARIN1A, GARIN1B, GARIN2, GARIN3, GARIN4, GARIN5A, GARIN5B, GARIN6, MIGA1, MIGA2, RIPOR3, RUMY1, RUMY2, RUMY4
Column: 41408_2023_863_MOESM2_ESM.pdf-148-FAM65B
Caption: ~2-fold increase in global transcript abundance in diploid cells (Fig. 2a, b, Supplementary Figure **1**)  Supplementary Table 1

Paper: PMC10247733 (part 9 of 15)
